Paper: PMC9934791
Source: Rummagene, which extracts columns of genes from supplementary tables. Genes are given as human symbols even where the study used another organism, and not in the table's order.

Column: media-1.pdf-1-locus
Caption: genome-wide significant associations were detected either in the maternal (Figure 1B) or foetal GWAS (**Figure S1**)
Genes (12): TET3, EBF1, LPP, HLA-DQA1, COL27A1, IL1A, LRATD2, FBXO32, KDR, ADCY5, GDAP1, ZBTB38

Column: media-1.pdf-21-TFAP4
Caption: genome-wide significant associations were detected either in the maternal (Figure 1B) or foetal GWAS (**Figure S1**)
Genes (7): FAF1, LSM3, LRP5, SPATA6, HAND2, HIVEP3, MRPS22
